Paper: PMC3581193
Source: Rummagene, which extracts columns of genes from supplementary tables. Genes are given as human symbols even where the study used another organism, and not in the table's order.

Column: supp_db12-0406_DB120406SupplementaryData.pdf-2-Unnamed_1
Caption: Supplementary Data
Genes (10): FST, HLA-C, MAP3K1, POU5F1, RAB3GAP1, SEC16A, TGFBR3, TMEM163, TRANK1, UBE3A

Column: supp_db12-0406_DB120406SupplementaryData.pdf-3-Unnamed_0; supp_db12-0406_DB120406SupplementaryData.pdf-4-Unnamed_0
Caption: Supplementary Data
Genes (20): ACKR1, ADAM12, BCL2A1, CFB, COX18, DYNC2LI1, GK2, HLA-B, HLA-C, MAP3K1, MPHOSPH6, MRPL36, NAA11, PBX1, POU5F1, RASGEF1C, SPPL2A, SUGCT, TRPM7, UBE3A

Column: supp_db12-0406_DB120406SupplementaryData.pdf-5-Unnamed_0; supp_db12-0406_DB120406SupplementaryData.pdf-6-Unnamed_0
Caption: Supplementary Data
Genes (11): BCL2A1, CCL13, IFTAP, IRX4, LMO4, PSORS1C1, SFMBT2, SFTA2, TAF1B, TOM1, VEGFA

Column: supp_db12-0406_DB120406SupplementaryData.pdf-11-Unnamed_1
Caption: Supplementary Data
Genes (9): FST, HLA-C, MAP3K1, POU5F1, RAB3GAP1, TGFBR3, TMEM163, TRANK1, UBE3A

Column: supp_db12-0406_DB120406SupplementaryData.pdf-12-Unnamed_0; supp_db12-0406_DB120406SupplementaryData.pdf-13-Unnamed_0
Caption: Supplementary Data
Genes (14): BCL2A1, CFB, COX18, GK2, HLA-C, NAA11, PBX1, POU5F1, RASGEF1C, SEC16A, SPPL2A, SUGCT, TMEM163, UBE3A

Column: supp_db12-0406_DB120406SupplementaryData.pdf-14-Unnamed_0; supp_db12-0406_DB120406SupplementaryData.pdf-15-Unnamed_0
Caption: Supplementary Data
Genes (14): ACKR1, ADAM12, DYNC2LI1, HLA-B, HLA-C, IRX4, MAP3K1, MPHOSPH6, MRPL36, NAA11, SFMBT2, SFTA2, TOM1, TRPM7

Column: supp_db12-0406_DB120406SupplementaryData.pdf-16-Unnamed_0; supp_db12-0406_DB120406SupplementaryData.pdf-17-Unnamed_0
Caption: Supplementary Data
Genes (8): BCL2A1, CCL13, IFTAP, IRX4, LMO4, PSORS1C1, TAF1B, VEGFA
